Gene lists read by software from the paper's tables and supplementary files (Rummagene). Names were converted to human gene symbols, whatever the organism studied; row order is not kept.

Genes (23): ELAVL1, FKBP14, ZDHHC2, KCTD10, LOXL2, CLDN12, MAP3K20, RNF6, MMD, MPZL3, CARNMT1, DYRK2, ERO1A, OSMR, GEMIN5, TWSG1, HCCS, STARD7, USP6NL, BACE2, DAZAP2, CPA4, PALLD
Column: MCO2-2-414-s001.docx-0-Gene_Symbol
Caption: same gene SEPT2, were commonly shared by all three cell lines (Figure 1C, Table **S1**)  Supporting Information  Click here for additional data file

Genes (8): ERO1A, MMD, DAZAP2, OSMR, ELAVL1, USP6NL, PALLD, LOXL2
Column: MCO2-2-414-s001.docx-1-Gene
Caption: same gene SEPT2, were commonly shared by all three cell lines (Figure 1C, Table **S1**)  Supporting Information  Click here for additional data file

Paper: PMC8554665
